Paper: PMC9679514
Source: Rummagene, which extracts columns of genes from supplementary tables. Genes are given as human symbols even where the study used another organism, and not in the table's order.

Column: fgene-13-951224.nxml--Module
Caption: genes with the greatest number of links and were considered hub genes (Figures 6C,D; **Table 1**)  Crucial genes for the brown and the yellow moduleBrownEPHA2PIM1AXUD1SOCS3RALGDSMYCADAMTS1APOLD1ZC3H12AYellowC10orf140TGFB3RBP5ORAI3LOC730101LOC730417RMND1RRP12RTP3
Genes (16): ADAMTS1, APOLD1, CSRNP1, EPHA2, MYC, ORAI3, PIM1, RALGDS, RBP5, RMND1, RRP12, RTP3, SKIDA1, SOCS3, TGFB3, ZC3H12A

Column: Table1.DOCX-0-Table_S1_Common_DEGs_between_HC-NASH_and_HC-SS
Caption: Click here for additional data file
Genes (252): ABCG8, ACTG2, ADAMTS1, ADAMTS4, AFP, ALDH1A3, AMOT, ANKS4B, ANXA9, APOBEC3A, APOLD1, ARID5B, ARL14, ASPM, AVPR1A, BACH2, BCL2A1, BCL3, BCL6, BIRC3, C11orf52, C19orf44, C2CD4A, C2CD4B, C5AR1, CCDC167, CCL2, CCL20, CCL3, CCN1, CD274, CDC42EP3, CDH15, CDHR2, CEBPA, CEBPD, CENPQ, CH25H, CHRNB1, CIMAP1C, CISH, CIT, CLCF1, CMTM2, CNN1, CRISPLD2, CRYAA, CSRNP1, CXCL8, CYP7A1, DBP, DEFA1, DEFB118, DEPP1, DMTN, EGR1, ELF3, ELFN1, EMP1, EPHA1, EPHA2, EPOP, ETS2, EVA1C, FADS1, FAM107A, FAM124B, FAM47E, FBXO2, FGF14, FILIP1L, FJX1, FMO1, FOS, FOSB, FOSL1, FOSL2, FOXC1, FOXO1, FPR1, FRAT1, FRMD6, GADD45B, GADD45G, GAGE12C, GAGE12J, GAGE2B, GFPT2, GFRA3, GIMAP2, GINS2, GPAM, GPER1, GPRC5A, GRAMD4, GRIA3, HAS2, HBEGF, HDC, HIVEP1, IER3, IER5L, IFIT2, IGFBP1, IGFBP2, IL18RAP, IL1B, IL1RN, IL33R, IL4R, IL6, IRAK3, IRS2, ISM1, ITLN2, JAKMIP2, JUN, JUNB, KANK4, KCNE4, KCNK1, KDM8, KIAA0040, KIF22, KLF11, KLF4, KLF5, KLF6, KRT222, LGALS4, LIF, LIN28A, LIPN, LONRF2, LRIG3, LRRC19, LRRC31, MAB21L4, MAFF, MAP3K8, MAPK4, MCAM, MCEMP1, MMP19, MOGAT2, MT1A, MTMR4, MYBPH, MYC, MYH11, NAGS, NCOA7, NFE2, NINL, NOL4, NR4A1, NR4A2, NR4A3, OR4F21, OR4F5, ORAI3, OXCT2, P4HA1, PADI4, PAPPA, PAQR7, PEG10, PFKFB3, PHLDA1, PIM1, PIM3, PLAUR, PNRC1, PPAN, PPP1R15A, PPRC1, PROK2, PRSS3, PTGS2, PTX3, RAB26, RALGDS, RASD1, RBP5, RFX7, RGCC, RGS1, RGS16, RGS2, RMND1, RND1, RNF43, RPRD1B, RRP12, RRS1, RTP3, RTP4, S100A12, S100A8, S100P, SAA1, SBK2, SBNO2, SDC4, SERPINB9, SERPINE1, SERTAD1, SHD, SIK1, SIPA1L2, SIRT4, SKIDA1, SLC11A1, SLC12A1, SLC25A34, SLC2A3, SLC7A1, SLITRK3, SNORC, SOCS1, SOCS2, SOCS3, SOX17, SPHK2, SPSB1, STC1, TBX10, TBX3, TCAP, TEDC1, TGFB3, THBD, THBS1, TIPE3, TMEM169, TMEM233, TMEM98, TMPRSS2, TNFAIP6, TNFRSF10D, TNFRSF12A, TNFSF14, TRHDE, TRIM15, TUBB6, URB2, VCAN, WNT5A, ZBTB21, ZC3H12A, ZFP36, ZNF878
